Paper: PMC5777508
Gene lists read by software from the paper's tables and supplementary files (Rummagene). Names were converted to human gene symbols, whatever the organism studied; row order is not kept.

Column: v1.xml-Table_1-Gene
Genes (20): AHNAK, CDC5L, CHD4, CHD8, EEF1A1, EIF4G3, LMNA, LMNB2, MAP1B, MAP7D1, MTA1, NUMA1, NUP133, PHIP, PRKAR2A, RB1, SF3B1, SRRM2, THRAP3, ZNF687
